Paper: PMC3934727
Source: Rummagene, which extracts columns of genes from supplementary tables. Genes are given as human symbols even where the study used another organism, and not in the table's order.

Column: supp_M043281_jlr.M043281-6.pdf-0-Gene
Caption: Supplemental Data
Genes (19): B2M CCL2 CD68 DHCR24 GSTP1 IGFBP2 IL6 LAMB2 LGALS3 MLXIPL MXD3 PCK2 PTX3 SAA1 SERPINA1 SOD2 SREBF1 TBP TP53
